Paper: PMC11256493
Gene lists read by software from the paper's tables and supplementary files (Rummagene). Names were converted to human gene symbols, whatever the organism studied; row order is not kept.

Column: 13287_2024_3826_MOESM1_ESM.pdf-4-ADAM11
Genes (48): ABO, ADA2, ADPRHL1, ADRA2B, ASPG, AURKB, BIRC5, CCNA2, CCND1, CCND2, CDC20, CDCA7L, CTHRC1, DEPDC1, DHCR24, ECHDC2, FGD4, FOXM1, GADL1, GCK, GJA5, GTSE1, GYPC, IGFBP5, IRX4, JHY, KIAA1614, KIF20A, LGALS3, MARCKS, MKI67, MMP23B, NUSAP1, PDE3A, PHACTR3, PIMREG, PLXNA2, PPP1R14C, RASL12, RRM2, RXRG, SPMIP5, SYTL4, TBCE, TECRL, TRH, TROAP, ZFHX4

Column: 13287_2024_3826_MOESM1_ESM.pdf-5-COL9A1
Genes (48): ADAMTS2, ANKRD1, APOLD1, ARG2, B3GAT2, CCNB2, CDCA8, CEACAM21, CRIP1, CRMP1, EGLN3, ELF4, FBXO2, GBP2, GCNT1, GRID1, HAPLN1, HLA-B, HOPX, HSPB6, KIF2C, KIF4A, KIF5C, LMO2, MKX, MMP2, MMP24, MYBL2, NDNF, NPW, ODAM, OLFM2, PCDH9, PDLIM3, PEG10, PRKG1, PRRG3, SEZ6L2, SLC15A2, SLC16A3, SLC24A3, SLC6A15, SPSB1, TAGLN, TESC, TGFBI, TMEM132B, TPX2

Column: 13287_2024_3826_MOESM1_ESM.pdf-6-HPX
Genes (45): ACTA1, ADAMTSL2, AMER3, ANXA1, AQP10, CCDC80, CEMIP, CFC1, CLU, CNTN5, COL4A4, CRISPLD2, CSDC2, DLK1, EHD2, FOSB, FST, FSTL5, GABRP, GJD2, HSPA6, INHA, ITGA2, ITPKB, JUNB, KCNK3, LDLRAD4, MECOM, MXRA5, NPY, NR4A1, NR4A3, NRP2, PCDH1, PMEPA1, POU2F2, RYR3, SGCD, SHISA2, SLC35F1, SSC5D, SV2C, SYNPO, THBS1, TRIB1
